Source: Rummagene, which extracts columns of genes from supplementary tables. Genes are given as human symbols even where the study used another organism, and not in the table's order.

Genes (16): ACTC1, DSC2, DSG2, DSP, JUP, MYBPC3, MYH7, MYL2, MYL3, PKP2, TMEM43, TNNC1, TNNI3, TNNT2, TPM1, TTN
Column: nihms-1971217.nxml-TABLE_1-Genes; NIHMS1971217-supplement-1.docx-0-Initial_Evaluation

Paper: PMC10922016
